Paper: PMC10899210 (part 11 of 25)
Source: Rummagene, which extracts columns of genes from supplementary tables. Genes are given as human symbols even where the study used another organism, and not in the table's order.

Column: 41537_2024_439_MOESM2_ESM.xlsx-Supplementary_Data_File_S8-Unnamed_645
Genes (30): AGO3, AHSP, APC2, ATL1, CASP8, CLEC3B, DPH7, EDA, FAM216A, GPR27, GPR37L1, GSTT1, HDAC11, HS6ST2, LIN7B, LRRC42, LSM2, NHSL1, NR1D1, NRP1, PTK7, RALB, RASAL2, SEMA3A, SMAD5, SRA1, UBFD1, UBTD2, WFDC1, ZNF423

Column: 41537_2024_439_MOESM2_ESM.xlsx-Supplementary_Data_File_S8-Unnamed_646
Genes (28): AMIGO3, AMOTL2, ASH2L, CFAP36, CNTN4, COL5A3, CPT1C, DCPH1, DPP6, GNL1, HSD17B14, KIFBP, LYPD5, MFSD12, PGM3, PRODH, RIOX1, RPS6KA6, SF3B1, SHC2, SPATA31C1, STK24, SUCO, TLCD3B, TNR, TSPAN15, USP27X, ZNF423

Column: 41537_2024_439_MOESM2_ESM.xlsx-Supplementary_Data_File_S8-Unnamed_647
Genes (30): ACSBG1, C1orf115, CALD1, CBX2, CCDC184, CFAP97, CLASP2, E2F1, FKBP10, GPATCH11, HPF1, IKBKB, KCTD18, LGI2, MAL2, MAPK14, MPP2, MS4A18, MTMR3, NUDCD3, OXNAD1, PRKCZ, RCAN2, SELENON, SPIN3, ST3GAL4, STXBP6, TGFB3, TMEM35A, WFDC2

Column: 41537_2024_439_MOESM2_ESM.xlsx-Supplementary_Data_File_S8-Unnamed_648
Genes (27): ANKRD39, ARHGEF10L, ATP8A1, BRINP1, CA2, CELF5, DENND6B, DOHH, DZIP1, ELOVL6, GNPTAB, GPR27, GSTT1, HSPB6, JUNB, KHDC4, MAT2B, MGAT5, MTERF4, NEO1, NXPH3, RDH11, RECQL4, RHBDL1, TIRAP, TTYH2, UNC13A

Column: 41537_2024_439_MOESM2_ESM.xlsx-Supplementary_Data_File_S8-Unnamed_649
Genes (28): C14orf132, CARMIL2, CLDN10, DCHS2, ENPP5, EVI2A, FLRT3, GNL1, GPR158, INSR, JUND, MATCAP1, MESD, MT1M, MVB12A, NAT14, NCBP3, NID2, NRXN2, PHYHIPL, SEC61A2, SNPH, SPIRE2, STK39, SV2A, ULK2, USP13, UTP11

Column: 41537_2024_439_MOESM2_ESM.xlsx-Supplementary_Data_File_S8-Unnamed_650
Genes (28): ADAM22, AMER3, BORCS6, CNTNAP2, DYNC1I1, ELP6, EVC, FGFR2, FOXG1, LNPEP, LRP8, MESD, MYT1L, NAALADL2, NFE2L2, NLGN3, NRARP, PCNX1, PKIA, PPP1CA, PRKCZ, RBFOX1, RPRML, RSRP1, RTL6, RTL8B, SLC35F2, WAPL

Column: 41537_2024_439_MOESM2_ESM.xlsx-Supplementary_Data_File_S8-Unnamed_651
Genes (31): ADORA1, ARFGEF3, ATP6V1B1, BICD2, EMC2, FBXL15, FBXO41, FOXF2, ICE1, KCNMB4, KMT2A, L1CAM, MAP7, MMP1, MVB12B, MYC, NINJ2, PCNX4, PDPR, PLCE1, PLXNB1, PPARGC1A, PTK7, RCAN2, RHOBTB1, RHOBTB2, SMARCA1, SPIDR, SVOP, TNS2, WASF1

Column: 41537_2024_439_MOESM2_ESM.xlsx-Supplementary_Data_File_S8-Unnamed_652
Genes (30): ACSBG1, APC2, APLP2, BACE2, CAAP1, CDC42BPG, CDO1, CEBPB, CPNE9, GSE1, HAS3, ICE1, IKZF4, KBTBD11, LMTK1, MOG, NANOS1, NCOA1, PARD6A, PCDHB15, PITPNM3, PLEKHA7, PPP2R2B, PXYLP1, RBP4, RMDN3, SCO2, TRAF3, TRAM1L1, WFDC2

Column: 41537_2024_439_MOESM2_ESM.xlsx-Supplementary_Data_File_S8-Unnamed_653
Genes (23): ABL2, CFAP20, GCLM, GNAZ, KRT17, LEPR, LGALS8, MXD1, NONO, PNPLA2, PRAG1, PRELID3B, PYM1, RAI2, SELENON, SH3BGR, SHISA7, SLC25A12, SOX9, THY1, TRIM9, ZKSCAN8, ZP2

Column: 41537_2024_439_MOESM2_ESM.xlsx-Supplementary_Data_File_S8-Unnamed_654
Genes (29): ANTKMT, ANTXR1, ARHGAP23, ARHGAP39, ATXN7L1, BAMBI, C16orf86, CA2, CMSS1, CRH, CYRIA, FAAP20, GATA1, HBS1L, HEY1, KCND3, NAXD, NICOL1, PARD3, PTPRN2, PUDP, RAP1GAP2, RNF19A, SCUBE1, SEMA6D, SLN, SOX9, TANGO6, TCEAL9

Column: 41537_2024_439_MOESM2_ESM.xlsx-Supplementary_Data_File_S8-Unnamed_655
Genes (27): ACOT7, AK5, APOE, ARL14EP, CACUL1, CNP, DHRS3, ETFRF1, FABP3, FBXL2, FLRT3, GATAD2B, GNAI1, GON7, GRIP1, IRF8, MICAL1, NHERF2, NRXN2, PITPNM3, S100A16, SLC2A3, SNX25, TENM4, TIAM1, TXNDC5, USP13

Column: 41537_2024_439_MOESM2_ESM.xlsx-Supplementary_Data_File_S8-Unnamed_656
Genes (25): ARL14EP, C2orf80, CACUL1, CEP19, CLASP1, CXCR5, DAB2IP, ERICH3, FGFR2, GRIA2, KIAA0408, MFSD2A, MICAL1, NACAD, NHSL2, PHLDA3, RBP7, RCBTB1, RCE1, RGS7, RNF112, SCUBE1, SH3PXD2B, TNFRSF1A, ZDHHC22

Column: 41537_2024_439_MOESM2_ESM.xlsx-Supplementary_Data_File_S8-Unnamed_657
Genes (24): ABTB2, APOE, BOD1L1, BORCS6, CIT, COL16A1, DYNC1I1, FRMD3, GPALPP1, GUCY1A2, KBTBD11, LRP1, MAPK11, MYO5C, NCOA6, NFATC4, NHERF1, NHERF2, NKAIN4, PHGDH, SHROOM2, SPINT2, TTK, TUBB6

Column: 41537_2024_439_MOESM2_ESM.xlsx-Supplementary_Data_File_S8-Unnamed_658
Genes (34): ACKR1, BHLHE41, BRSK2, C17orf100, CSDC2, CYP27A1, CYRIA, ELOVL6, EMC2, EPOP, GDAP1, HIKESHI, HSD17B14, INSYN1, MECOM, MMP14, NAP1L2, NLGN1, NNAT, PARD6A, PAX6, PYCR3, R3HDM4, RAB23, RNF115, SELENOK, SELENOS, SHFL, STAT5A, STOX2, TECR, TMEM278, ZNF322, ZNF398

Column: 41537_2024_439_MOESM2_ESM.xlsx-Supplementary_Data_File_S8-Unnamed_659
Genes (30): ADGRL1, AGO4, ARRB1, BCAT1, CCND1, COL9A3, COXFA4, COXFA4L2, CPNE5, FAAP20, FOXG1, HDAC4, HIKESHI, L1CAM, LMO2, NEBL, NECAB1, PDIA2, PHF20L1, PTPA, PXN, RSPH9, RSRP1, THEM6, TREH, TRIO, UNC5A, UNC5B, UPP1, ZZZ3

Column: 41537_2024_439_MOESM2_ESM.xlsx-Supplementary_Data_File_S8-Unnamed_660
Genes (26): ADGRA1, ARL14EP, BLOC1S6, CACNG2, CCDC3, CCNDBP1, CXCR5, HNRNPU, HSPA2, IRS1, KAT2B, KRT75, MAL2, NAT14, NR1D1, OPALIN, PTPRN, PYM1, RAB3C, RAP2A, RBFOX2, SASH1, SELENON, TMEM240, WDR62, ZBTB21

Column: 41537_2024_439_MOESM2_ESM.xlsx-Supplementary_Data_File_S8-Unnamed_661
Genes (29): ACOT7, AMT, CACNA1C, CCDC174, CREBBP, DCUN1D1, DISP3, DZIP1, EMC2, ENO3, EXTL1, FAM184A, GALNT14, HES1, HSD17B14, INKA1, KBTBD11, KNDC1, PNKP, PSD2, PTPN21, RAMACL, RTKN, SH3BGR, STAT5B, TCAF1, TMEM54, TNS2, VSTM2B

Column: 41537_2024_439_MOESM2_ESM.xlsx-Supplementary_Data_File_S8-Unnamed_662
Genes (27): ACHE, ADGRB2, AGO3, CAVIN2, CHD5, CLEC3B, COX14, EHMT2, FAM149A, FKBP1B, GRIA1, KCNAB3, KIAA0513, KIF3C, MPZL1, MST1, NPTX1, PLOD2, PPFIA4, PTEN, RGMA, SETD1B, SPC24, SYNPR, TM4SF1, TTLL7, WFDC2

Column: 41537_2024_439_MOESM2_ESM.xlsx-Supplementary_Data_File_S8-Unnamed_663
Genes (29): ABLIM2, ABR, AGTR1, ARID1A, ASTN2, BCAM, C1orf56, CCDC3, DACT3, DLGAP5, DPM2, EGFL8, EPSTI1, FRS3, GABBR2, HDAC11, MSRB2, MT1F, NAXE, NID1, OSBP2, PAMR1, PCDHB15, PLXNA3, RSRP1, SCN1B, TMCC2, TMEM125, ZIC2

Column: 41537_2024_439_MOESM2_ESM.xlsx-Supplementary_Data_File_S8-Unnamed_664
Genes (26): ADCY6, BOD1L1, BTLA, CAMK1D, CARMIL2, CIPC, CKMT1B, COCH, CTIF, DNAH2, ESRRB, GRAMD2B, KCNJ11, KCNJ12, KMT2A, MSRB2, PRIMPOL, PTPN13, RBFOX2, SBK1, SEZ6L, SFPQ, SH3GL2, TCAF1, TGFB2, ZMIZ1

Column: 41537_2024_439_MOESM2_ESM.xlsx-Supplementary_Data_File_S8-Unnamed_665
Genes (29): AMER3, AP1M2, CDKN2D, CENPK, CHERP, CMTM4, COLGALT2, CRACDL, GJB6, GON7, GRID2, HAPLN2, KCNK3, KRT31, MSRB2, NECAB1, NOP16, NWD2, OCA2, PPM1G, PTK7, RAP1GAP, RAPGEFL1, RHPN1, RITA1, SELENON, SLC9A6, TNR, ZIC3

Column: 41537_2024_439_MOESM2_ESM.xlsx-Supplementary_Data_File_S8-Unnamed_666
Genes (32): ADCY1, AIF1L, ASTN2, ATP9A, BLM, CALD1, CAP2, CMTM4, CNDP1, COL16A1, CSF1R, DDC, EDARADD, GLI3, GNAZ, GON7, KCNC1, KCNE1, KCTD17, NEK2, NEXMIF, P3H4, PPM1J, PTPN4, SELENOH, SELENOS, SLC38A3, SMIM8, SPTBN2, SYT7, TLN2, ZNF746

Column: 41537_2024_439_MOESM2_ESM.xlsx-Supplementary_Data_File_S8-Unnamed_667
Genes (29): ADGRL1, BCAS4, DIRAS1, EFNA1, ESS2, FOXI1, IRS4, ITGA2, KITLG, KLC2, KLHL2, NECTIN3, PLPP7, PLXNA2, PTGR1, PTPN5, RAI14, RSRP1, S100A9, SF3B6, SLC36A1, SLC68A1, SMIM43, SMOX, SPEF1, SUCO, SYNGAP1, TJP1, TWIST1

Column: 41537_2024_439_MOESM2_ESM.xlsx-Supplementary_Data_File_S8-Unnamed_668
Genes (25): AP3B2, BCAS4, C6orf136, CBFA2T2, COL6A2, CSDC2, DACT3, DCUN1D2, DDAH2, FAM149A, GASK1B, GLP1R, NECTIN3, NEFM, NEO1, NICOL1, PCDHAC1, PLEKHH1, PPP1R13B, RBP4, RCAN1, ROBO3, SKIL, STON2, TOX3

Column: 41537_2024_439_MOESM2_ESM.xlsx-Supplementary_Data_File_S8-Unnamed_669
Genes (27): APC2, BMPR1A, CBS, CDC16, CIT, CPSF7, DDX55, DNAJC15, DPP6, EMC2, EME2, EN2, ETFRF1, GIMAP8, GSTT1, HOXB5, INTS11, KCNK3, LRRC4, MAGI3, MAPK8IP3, MSTN, RAB26, RGMA, RIPOR2, RSPH1, THNSL1

Column: 41537_2024_439_MOESM2_ESM.xlsx-Supplementary_Data_File_S8-Unnamed_670
Genes (27): ASGR1, CACNA1H, CELF5, CPNE1, CTIF, CYP27A1, DNM3, FAM43A, GAL3ST4, GAS1, HSD11B1L, HSFY2, IMP4, MTERF3, NAPRT, NFKBIB, NR1D1, PLXNB1, PTPRZ1, SEC24C, SHISAL1, SNAP91, SPTBN4, TRUB1, VLDLR, WHRN, WNK3

Column: 41537_2024_439_MOESM2_ESM.xlsx-Supplementary_Data_File_S8-Unnamed_671
Genes (30): APOC2, CAAP1, CACUL1, CALB2, CALML5, CRABP2, CYTH2, DNAJC12, DUSP26, EHD3, LIG4, LSAMP, MESD, MMP17, NES, NIFK, PPP2R2B, PTPRS, RAB39A, RSPO3, SH2B2, SLC24A2, SOX9, SPINDOC, SPTB, SYBU, TMEM270, UBE2NL, WAPL, ZNF384

Column: 41537_2024_439_MOESM2_ESM.xlsx-Supplementary_Data_File_S8-Unnamed_672
Genes (32): ARHGEF4, ATOSA, CAMK2N2, CELF2, CENPH, CLK2, CYP4X1, DRD1, FLNC, GAD1, GINS2, GNAI3, GON7, HSPA1B, IGF1R, KCTD2, KRT40, LIPE, MAP3K10, MAP3K12, PCDHGC3, PCNX3, PDIA2, PIMREG, RAB11FIP4, RAMP3, RETREG2, SORBS2, SORD, TGFB3, TMEM200B, TNFRSF11A

Column: 41537_2024_439_MOESM2_ESM.xlsx-Supplementary_Data_File_S8-Unnamed_673
Genes (29): ADCY2, BGN, CCDC149, CNTD1, CPT1C, FMNL2, GABRA1, HR, HSD11B1L, KLK3, LNPK, NFKBIA, NME5, PCDHB10, PELI3, PPP1R9B, PRIMPOL, RIPOR2, SELENOS, SKIDA1, SYNGR4, TCEAL6, TEX9, THBS2, TICRR, TMEM144, TMEM47, TTC9B, ZNF490

Column: 41537_2024_439_MOESM2_ESM.xlsx-Supplementary_Data_File_S8-Unnamed_674
Genes (32): ACTRT1, ACVR2B, ARHGAP23, AUNIP, BORCS6, CHST3, DCLK1, EIF5AL1, ELP1, FGF13, GNG12, HENMT1, INIP, LIPE, MALSU1, MIB2, NLGN2, NSG1, PEG3, PLEKHA6, RAPGEF5, SHANK1, SLC25A4, SLC35F2, SPEF1, STMN4, SYNM, TRIP6, WIF1, ZAP70, ZNF423, ZNF740

Column: 41537_2024_439_MOESM2_ESM.xlsx-Supplementary_Data_File_S8-Unnamed_675
Genes (24): ABRAXAS2, ACHE, ADORA1, BHLHE41, BLK, CISD3, CMTM4, CPLANE2, CSNK2A1, H3-4, KLHL3, MAML3, MIB2, NFASC, PPP1R16A, PRSS22, R3HCC1L, SORBS2, SPNS2, TMEM160, TMEM237, TREH, TRIM64B, TRNP1

Column: 41537_2024_439_MOESM2_ESM.xlsx-Supplementary_Data_File_S8-Unnamed_676
Genes (29): A2M, ADRB1, APEX1, ATCAY, CD276, CSDC2, CTNNA2, CUZD1, CYP4X1, DNAJB8, DUSP4, DUSP5, ELMOD1, HOPX, IPO4, LOXL1, MCRIP1, MRPL57, MYRF, NAXD, OGDHL, PTRH1, SEMA5A, SH3KBP1, SLC18B1, SLC35F2, TSPAN5, ZFP28, ZNF883

Column: 41537_2024_439_MOESM2_ESM.xlsx-Supplementary_Data_File_S8-Unnamed_677
Genes (26): ABCA3, CLASP2, CNOT11, CUL7, EFEMP1, EPHB6, FAAP100, HEMGN, HILPDA, INF2, LAMC1, MAP7, MED6, NUDT11, OXCT1, PEG10, PPP1R3E, PRKAR2A, PYGM, RHPN1, RPP21, SNCG, TJP1, ZFP69B, ZFYVE28, ZNF462

Column: 41537_2024_439_MOESM2_ESM.xlsx-Supplementary_Data_File_S8-Unnamed_678
Genes (25): ACKR1, ADCYAP1R1, AGAP2, AIFM3, ANK2, ARHGAP33, ASCL3, BAMBI, C1QTNF4, CAMK2N1, CBFA2T3, CFAP20, CTIF, GEMIN4, GID4, MAB21L1, MRNIP, NAP1L5, NECAB1, NT5C3B, PXDC1, SHFL, TMEM254, UBE2D2, ZBTB41

Column: 41537_2024_439_MOESM2_ESM.xlsx-Supplementary_Data_File_S8-Unnamed_679
Genes (27): ABRACL, AKAP12, APLNR, APOM, BCAS1, CACNG3, CAMK1, CASKIN2, ENPP5, FAM124A, FAXDC2, ITGA3, MGAT3, MYDGF, NCKIPSD, PAQR8, PFAS, PLXNB3, RASSF2, RHO, RNF5, RPP21, RTL8B, SHROOM2, SLC5A2, SRA1, USP27X

Column: 41537_2024_439_MOESM2_ESM.xlsx-Supplementary_Data_File_S8-Unnamed_680
Genes (36): ACLY, ALAS2, ANP32D, ATG101, BLOC1S4, BSN, C2orf80, CADPS, CAVIN2, CD200, CDKL2, CMTM4, COXFA4L3, DDAH2, DHRS3, DNAJC6, FABP3, FAM111B, FAXDC2, GPATCH11, HSD17B14, IQSEC3, KIFC1, KLHDC9, KRTAP17-1, LNPK, PLS3, POU3F3, PRKAR1B, RAB23, SASH1, SLC13A5, TRAPPC9, TRIM47, UBE2L3, UNC13C

Column: 41537_2024_439_MOESM2_ESM.xlsx-Supplementary_Data_File_S8-Unnamed_681
Genes (37): ANKRD24, APC2, CALB1, CARMIL3, CCDC154, CCDC71L, CMSS1, EEF1AKMT2, ETFRF1, FAM149A, FBLL1, FXYD7, FZD2, ITGB1, JADE1, KCNH2, KRT13, MAP6, MAPT, MCRIP2, MINDY2, NT5DC3, ODR4, OR5H14, PAK6, PGBD5, PRKAR2B, PTGER4, RAPGEFL1, RMI2, RTL10, SEMA3F, SLC6A9, SVOP, SYBU, VARS1, XRCC6

Column: 41537_2024_439_MOESM2_ESM.xlsx-Supplementary_Data_File_S8-Unnamed_682
Genes (29): ACTN2, ADAM23, ADPRM, ARHGAP35, BMP7, CA12, CCDC92, CDS1, CYRIA, ETFRF1, FANCD2, FOXG1, GCN1, GDAP1, HACD3, IMP4, INIP, KCNQ2, KLHDC8A, LASP1, MYH14, NDUFAF5, NKAIN4, NKAPL, POLR3D, PTPN22, PYM1, SELENON, TEPSIN

Column: 41537_2024_439_MOESM2_ESM.xlsx-Supplementary_Data_File_S8-Unnamed_683
Genes (28): ACBD7, C10orf95, CAD, CARD19, CHI3L1, CLASP2, CMTR2, CX3CL1, CYP3A4, DLGAP2, EFNA5, EIF5B, ENO3, EPS8, GNB3, KHDC4, LMO2, NME1, NQO1, RAB7B, RMDN1, SDS, SLC1A1, SPINT2, SPOCK1, TMEM178A, TROAP, VWA5B2

Column: 41537_2024_439_MOESM2_ESM.xlsx-Supplementary_Data_File_S8-Unnamed_684
Genes (31): ASGR1, CDO1, CISD3, COBL, FBXO41, GRAMD2B, GRIA1, GSTT1, KCNQ5, KCTD1, LIME1, LMTK3, MAP6, MGME1, MYDGF, NPY, NRARP, PIK3CD, PLPP7, PPP1R16B, SEC61A2, SNRNP200, SNRPA, TKFC, TMEM200B, TTC9, TXN, UNK, USP9Y, WASHC3, ZNF251

Column: 41537_2024_439_MOESM2_ESM.xlsx-Supplementary_Data_File_S8-Unnamed_685
Genes (27): ABCA3, APLN, ASPNAT, CDH24, DCLRE1B, EEF1A1, EPHB2, GDA, GPRC5C, GRK1, HSD17B14, ICAM5, MAN1C1, MED12, MGAT3, MINDY3, NDP, NDUFAF5, NPPA, NRDC, OLIG2, RAB23, RAMACL, RAP1GAP2, RTKN2, SEZ6L2, UBASH3B

Column: 41537_2024_439_MOESM2_ESM.xlsx-Supplementary_Data_File_S8-Unnamed_686
Genes (27): ADAM11, AJM1, CCDC88C, CTPS1, DNMT1, DZIP1, FER, GABRG2, JADE3, MAOA, MAP6D1, MMP17, MOSMO, PKD1, PLPP6, PNMT, PSMA3, RAB25, RGS11, STK33, SYNM, THRB, TIGAR, TMEM38A, WFS1, ZXDB, ZZZ3

Column: 41537_2024_439_MOESM2_ESM.xlsx-Supplementary_Data_File_S8-Unnamed_687
Genes (30): ABHD17A, ADCY1, ALDH1B1, ASPDH, BORCS8, C6orf136, CALD1, CBLC, CMTM4, DIPK1C, EEF1AKMT1, FAXDC2, GARIN5A, HAS3, HPCA, KANK2, KCNJ4, KCNMB4, NT5C3A, NTSR2, PTPRD, RASL10B, RHOA, SPECC1L, SPINDOC, SYNGAP1, TIGD4, TMEM38A, TNFAIP1, WWC1

Column: 41537_2024_439_MOESM2_ESM.xlsx-Supplementary_Data_File_S8-Unnamed_688
Genes (28): BEND5, BOK, CACNB3, CAPN3, CCNDBP1, CD247, CFAP20, CREB3L3, DCLK2, DCN, ERBIN, ERRFI1, FAM219B, GNG12, INTS4, ITGA7, MET, NHERF2, NKAIN4, PAMR1, PHLDA3, PNPLA6, PPFIA3, SETSIP, TAMALIN, TGM2, TNS2, UTP11

Column: 41537_2024_439_MOESM2_ESM.xlsx-Supplementary_Data_File_S8-Unnamed_689
Genes (34): ABRAXAS2, ANLN, APOE, BICRAL, C1QTNF4, CNTNAP1, CYP4X1, EGFL8, EPB41L5, FANCF, FLNA, GPATCH11, H2AC1, KCNIP3, KLHL3, LAMP5, MIEF2, PANK1, PIK3R1, PRKAR2B, PTPN3, RHOBTB2, RXRB, SELENOS, SEMA6D, SF1, SHFL, SHROOM2, SLC25A22, SORL1, TBC1D30, TCEAL9, TMEFF1, WAPL

Column: 41537_2024_439_MOESM2_ESM.xlsx-Supplementary_Data_File_S8-Unnamed_690
Genes (33): ATP12A, ATP5MC1, BMP7, C21orf91, CD22, COP1, CPNE5, CRLF1, CSDC2, DNAJB14, FAM219B, FANCA, GABRB1, GABRG2, GARIN5A, GPR137C, HOXC11, LNP1, LSM14A, MAPK11, MESD, NEMP1, OGDHL, POLDIP3, PRKACA, RIMS4, RIPOR2, SLA, SLC2A1, SOX9, SUCO, TRNP1, ZFP36

Column: 41537_2024_439_MOESM2_ESM.xlsx-Supplementary_Data_File_S8-Unnamed_691
Genes (28): ABLIM3, ARHGAP23, ATOSB, CABLES1, CCDC92, CDKN3, CENPH, CEP170B, DMRT3, FBXO41, ICAM5, IL1RAP, JPH4, KCNT1, KLHL14, KMT2A, MFGE8, MPPED1, NCBP3, PDIA2, PKIA, PPP1R12A, RBM14, SREBF2, TM4SF1, TMEM54, TRAPPC5, WASF1

Column: 41537_2024_439_MOESM2_ESM.xlsx-Supplementary_Data_File_S8-Unnamed_692
Genes (26): ABCA3, ADGRB1, ARHGEF10L, ATXN1, CACNA1H, CASS4, CDC25B, CISD3, CTSB, DOCK1, DPPA4, GRIK5, KCTD2, LSAMP, MAP2K2, MIB2, NID1, PIP4P1, PPM1J, PYGO1, QPRT, SF3B2, SLC12A2, SLC5A2, SRPRA, ZCCHC12

Column: 41537_2024_439_MOESM2_ESM.xlsx-Supplementary_Data_File_S8-Unnamed_694
Genes (28): ACOT7, ANTXR1, ARHGEF4, ARPP21, ATP5MG, BICRAL, EFS, EIF2B2, ERO1A, FZD1, GRID1, GRM3, H3C10, HPF1, IMP4, KRTCAP2, MCAM, NAXD, NEXMIF, NRXN2, PDPN, POLR2D, PPARG, PTPRS, RAB26, RGL2, RTN2, VASH2

Column: 41537_2024_439_MOESM2_ESM.xlsx-Supplementary_Data_File_S8-Unnamed_695
Genes (24): ABCF1, APBB3, APOC2, ARHGEF12, BACE1, CTIF, FA2H, FAXDC2, HASPIN, IFI27, PABPC3, PAQR4, PCDHGC3, PPP1R16A, RESF1, RGS14, RIOK2, RPS6KA1, SLC4A4, SLC8A1, SPIRE2, TMOD2, TRIM9, UTP14C

Column: 41537_2024_439_MOESM2_ESM.xlsx-Supplementary_Data_File_S8-Unnamed_696
Genes (29): AP5S1, APC2, ARHGEF2, ASS1, CACNB3, CDC7, CDH5, EIF4EBP1, EMSY, ERBIN, GUCY1A2, KCNK2, KCTD13, KXD1, LDHD, LMF2, MAP7, NDUFAF5, NEBL, NKAIN2, NOP2, OGDHL, REEP6, SDC1, SLAMF6, SLC6A1, SPTBN1, TICRR, ZNF667

Column: 41537_2024_439_MOESM2_ESM.xlsx-Supplementary_Data_File_S8-Unnamed_697
Genes (25): ALDH4A1, CAMK2B, CCND1, COL6A1, DIS3L2, ESPL1, FN1, GPR39, H3C12, HTR1D, KCNJ4, KLHL30, MT1M, MYO6, NELL2, PELI3, RAMP1, RXRB, SMIM13, STAG3, STUM, TCTN3, TLCD5, TNFSF11, TRPC1

Column: 41537_2024_439_MOESM2_ESM.xlsx-Supplementary_Data_File_S8-Unnamed_699
Genes (27): AGO1, ANTKMT, ARHGEF25, DOC2A, FGFR3, H4C4, HILPDA, IQGAP1, KCTD2, LDHD, LGR4, MEN1, NHSL1, NQO1, PACRG, PARD6A, PLA2G4F, PSMD11, SEMA5A, SEZ6L2, SH2B2, SYNGR3, TMEM254, TMEM38A, VPS50, VSIG2, ZP2

Column: 41537_2024_439_MOESM2_ESM.xlsx-Supplementary_Data_File_S8-Unnamed_700
Genes (26): AAK1, ADRA2C, AMIGO3, GAS1, H3C3, HAS3, LNPK, LONRF2, MSRB2, NPTX2, PLBD1, PLGRKT, PTPRS, RSPH9, SEZ6L, SHISA8, SLC2A3, STK39, TGFB2, TINF2, TMEM54, TMEM74B, TSC2, U2AF2, UBR5, WNK3

Column: 41537_2024_439_MOESM2_ESM.xlsx-Supplementary_Data_File_S8-Unnamed_701
Genes (26): ACOT7, AMER2, AMER3, BRINP2, CASKIN2, CDC25B, COBL, DPM2, FAM111B, FGF13, GORASP2, GRAMD2B, H3C7, HSD17B14, HSPA12A, ITGAV, KIF21A, LPAR1, NGB, OARD1, PGBD5, PPFIA3, SMTNL2, SRSF12, TRIQK, USP19

Column: 41537_2024_439_MOESM2_ESM.xlsx-Supplementary_Data_File_S8-Unnamed_702
Genes (27): CBS, CFAP126, CNTN2, COL5A3, CYRIA, EPB41L1, EYA2, FAM219B, FHL3, GON7, H3C2, HIKESHI, HTR2C, HYPK, ICE1, KCNIP4, LMTK3, LRP4, RAMP2, RXRB, S100A9, SLC35F2, SUCO, TMEM230, TOP3B, TUG1, VAPA

Column: 41537_2024_439_MOESM2_ESM.xlsx-Supplementary_Data_File_S8-Unnamed_703
Genes (32): AKNAD1, CELF5, DCPH1, DHX34, FAM181B, FBXO41, H3C11, INKA1, KHDC4, MAGEE1, MALSU1, MED6, NPR2, OGDHL, OGN, PPP1R3C, PXYLP1, R3HCC1L, RBM4, SCRT1, SELENOI, SPAG5, SPATA13, SRCIN1, STON1-GTF2A1L, SVOP, TIMM29, TNIP1, TRIM36, TSPOAP1, TUBG1, ZNF251

Column: 41537_2024_439_MOESM2_ESM.xlsx-Supplementary_Data_File_S8-Unnamed_704
Genes (24): APP, ASPDH, BICRAL, CDIN1, CEP170B, DDAH2, DDX5, FBLL1, GGT5, H3C8, JCAD, MCRIP2, MICAL1, MYCL, NDP, PAXIP1, PLPP2, PLPP6, SHTN1, SLC68A1, SPNS2, TEKT2, TVP23C-CDRT4, ZNF706

Column: 41537_2024_439_MOESM2_ESM.xlsx-Supplementary_Data_File_S8-Unnamed_705
Genes (27): ABCA3, ADGRB1, ARHGAP39, BORCS6, CASKIN1, CHFR, CNTNAP1, DCLK2, EPB41L1, GIMAP4, H4C6, HELLS, INTS13, KIF2C, MEOX2, MGST1, NCF1, NUDT1, PHLDA3, PITPNA, RARRES2, RNF157, SEPTIN4, SHROOM2, SMOC1, VAMP1, ZNF853

Column: 41537_2024_439_MOESM2_ESM.xlsx-Supplementary_Data_File_S8-Unnamed_706
Genes (27): AP3B2, BORCS7, BRINP2, BUD23, CHD5, CXCR5, EBF4, FABP6, FSAF1, GAS1, HAND1, HDAC6, HSPA1B, KNL1, LAMTOR4, NECTIN1, PAX5, PCNX1, PNMT, PTGIS, RAP1GAP2, RSRP1, S100A9, SHFL, SOX18, TTYH2, VSTM2L

Column: 41537_2024_439_MOESM2_ESM.xlsx-Supplementary_Data_File_S8-Unnamed_707
Genes (32): AADAT, ACBD7, ACOT7, ANKRD65, ARHGAP39, ASPA, BMP7, BOD1, C3, CCDC71L, CEMIP, CLDN5, CMSS1, FRMD3, GDAP1, GNL1, H4C5, KIAA0408, KLC1, KPNA2, MINDY3, MOSMO, MPPED1, MYH14, NEURL1, PCNX1, PLXNA3, SOHLH1, TMEM98, USP27X, XYLT1, ZNF853

Column: 41537_2024_439_MOESM2_ESM.xlsx-Supplementary_Data_File_S8-Unnamed_708
Genes (29): AMER3, ARL14EP, BCAS4, C1orf56, CAPRIN2, CISD3, CRH, DNAJC5, DPM2, EPS8L2, FAM193B, FOXG1, GLCCI1, GNAL, GNG12, GPR37, H4C8, HAND2, HES1, INTS11, KPNA1, NEBL, PCDHB14, PRR15, RHPN1, SCN2A, SLC5A2, TLCD5, TMEM259

Column: 41537_2024_439_MOESM2_ESM.xlsx-Supplementary_Data_File_S8-Unnamed_709
Genes (23): ADAMTS9, ANXA13, ATP1A3, ATP8B2, C14orf132, CCBE1, CFTR, CNTD1, COL16A1, CRACDL, CYP26B1, DAXX, DNER, EFNB2, H4C3, LNX1, MYH14, NEURL1, PHLDB1, RALGDS, RMI2, SELENOP, SLC8A2

Column: 41537_2024_439_MOESM2_ESM.xlsx-Supplementary_Data_File_S8-Unnamed_710
Genes (28): BCAS4, C1orf87, CBFA2T3, CEP135, EHD3, ERRFI1, FAXDC2, H4C1, MAP3K3, MTERF2, NLGN3, NUF2, PAX8, PCNX3, PNCK, RAB3A, RTN4R, SFXN5, SHFL, SLC12A2, SLC12A5, SLC52A2, SLC9B2, TMEM94, TNFSF12, VPS50, VSIR, ZDHHC22

Column: 41537_2024_439_MOESM2_ESM.xlsx-Supplementary_Data_File_S8-Unnamed_711
Genes (24): ATG101, BOD1L1, CNTN1, ENO2, FAM181B, FAM241B, FNDC9, GNA12, GNAZ, GTF2F1, H3C6, ITGA7, NECTIN3, PAG1, PPP1R16A, PSMB9, S100A9, SIAH1, SPNS2, SYNGR3, THSD7A, TMA7, TMEM163, TMEM35A

Column: 41537_2024_439_MOESM2_ESM.xlsx-Supplementary_Data_File_S8-Unnamed_712
Genes (28): AADAT, ASTN2, CENPS-CORT, CHRDL1, CWF19L2, DOC2A, EPB41L1, FZR1, GREM2, H4C2, KCNJ8, MINDY3, PAQR4, PRKAR2B, PRKG2, RAB40B, RGMA, RSPH1, RXRB, SPNS2, SRF, STXBP1, TEAD2, TMTC1, TRIM29, TRIM9, TSPAN15, ZNF311

Column: 41537_2024_439_MOESM2_ESM.xlsx-Supplementary_Data_File_S8-Unnamed_713
Genes (30): CLCN4, EPHA3, GON7, GTF2I, H2AC20, INKA2, KCP, KCTD17, LDHD, LYNX1, MED25, MXD1, NDEL1, NUDT1, PANK1, PCP4L1, PPP2R2B, RSRP1, SDC4, SLC60A1, SLC68A1, SOX18, SPARCL1, SPHKAP, TMCC2, TMEM54, TRIM2, TSPAN5, ZFYVE27, ZSCAN9

Column: 41537_2024_439_MOESM2_ESM.xlsx-Supplementary_Data_File_S8-Unnamed_714
Genes (28): ATP1A1, BICRAL, CACNG8, CAMK1G, CARNMT1, CCDC71L, CPLANE2, DCPH1, E2F1, FASN, GAMT, GINS2, GLIPR2, HAP1, LMBR1L, MAFG, NLGN4X, PXYLP1, RGS11, SEC31B, SELENOH, SELENON, SEMA3A, SLC60A1, SPIRE2, SPTAN1, TMEM144, TMEM54

Column: 41537_2024_439_MOESM2_ESM.xlsx-Supplementary_Data_File_S8-Unnamed_715
Genes (29): ADCY5, ADGRB2, ARHGEF10, ATP2B3, BAALC, CAVIN1, CSAG1, FEN1, GALNT12, KBTBD11, LIN7B, MAFF, MAP2K6, MINDY1, NR1D1, PARD6A, PLGRKT, PRR12, PVALB, RAB23, RAMACL, RGL2, RMP64, RSRP1, SEMA3A, STAG3, SYT13, TAGLN, TCAF1

Column: 41537_2024_439_MOESM2_ESM.xlsx-Supplementary_Data_File_S8-Unnamed_716
Genes (31): ABHD16A, ADAM9, C14orf132, CACUL1, CCDC184, CCDC3, CDC25C, CLIP4, CYFIP2, DEPP1, ENKD1, FUT1, GSTM3, INTS14, JAKMIP1, LSMEM2, MYO1C, NPR3, OLFML3, PLPP6, PNPLA2, PRXL2B, REG3A, RIMS1, SEZ6L2, SPRY4, SUV39H1, TMEM125, UGT8, USP54, ZNF512B

Column: 41537_2024_439_MOESM2_ESM.xlsx-Supplementary_Data_File_S8-Unnamed_717
Genes (29): ACSBG1, AP1G2, AXIN2, CDK5R2, CLEC3B, CMC4, CNTD1, CPTP, EFNB3, ERICH3, HIKESHI, KCNC3, KCTD13, KIRREL1, KLF5, MICAL1, NEUROG1, NHSL1, PI4KA, PKD1, POMK, PRSS23, RNF157, SAXO4, SLC30A3, SLC4A3, SMIM7, VPS50, WWP1

Column: 41537_2024_439_MOESM2_ESM.xlsx-Supplementary_Data_File_S8-Unnamed_718
Genes (29): ADGRL1, AIRE, ALDH1B1, ANKRD13B, ARHGAP33, BCAR1, C17orf100, C1orf53, CACNG3, CAMSAP3, CLSPN, ELP6, FZD3, HTT, IGFBP3, KCNAB3, LPL, MAP7D2, MEP1A, PLAT, PNCK, PP2D1, RMDN1, RXRB, SAMD14, SUCO, TMEM160, TMPRSS11F, WFDC1

Column: 41537_2024_439_MOESM2_ESM.xlsx-Supplementary_Data_File_S8-Unnamed_719
Genes (28): AIFM3, AMN, ARHGAP11A, ARHGAP33, BRINP3, CACNG3, CCNA1, DIRAS1, DNMT3B, EI24, EMID1, GPRASP1, INIP, KIRREL2, MAPK11, MAST2, MPDZ, MYCBP2, NTN4, OGDHL, PARD3, PARD6A, PCNA, PDE8B, PRKCG, PROC, SH2B2, TRUB2

Column: 41537_2024_439_MOESM2_ESM.xlsx-Supplementary_Data_File_S8-Unnamed_720
Genes (28): ADD2, AXIN2, CCND1, CLSTN3, CSNK1A1L, EFNB3, HIKESHI, HINT2, HSPA12A, IKZF3, KCNK9, KIFBP, LDAH, LDB2, MADD, NCK2, NLGN4X, PALM2AKAP2, PDE4B, PPP2R2B, PSD3, PSMB10, PTX3, RGMA, TLCD5, TMEM160, TMEM268, TUBB

Column: 41537_2024_439_MOESM2_ESM.xlsx-Supplementary_Data_File_S8-Unnamed_721
Genes (27): ALPL, BHLHE41, C9orf43, CISD3, CLCN6, CYP2J2, DCPH1, EGF, FAM219B, GGT5, IL16, KIF26A, MYDGF, MYPOP, PLA2G4B, PNCK, PPP1R10, RIPOR2, RTKN2, SDC2, SETSIP, SPNS2, TBR1, TP73, VPS53, VSTM2B, WASHC5

Column: 41537_2024_439_MOESM2_ESM.xlsx-Supplementary_Data_File_S8-Unnamed_722
Genes (28): APOLD1, C2orf80, CCDC184, CDKN1B, COX7A1, CSK, FAM219B, GSE1, HNRNPA1L2, IFNAR2, MEFV, MTRFR, MYO1B, MYO6, NKAIN1, PDE9A, PGBD5, PHAF1, PLPP2, PYM1, RHOXF2, RIMS4, RSRP1, SFXN5, SLC25A22, SOX9, SPIDR, SRCIN1

Column: 41537_2024_439_MOESM2_ESM.xlsx-Supplementary_Data_File_S8-Unnamed_723
Genes (28): AGXT, CAMK2N2, CDK6, CSNK1E, ENC1, GON7, HIKESHI, KCNS1, LIMCH1, LNPK, MAOA, MYDGF, NDUFAF8, NRARP, NYNRIN, PABPC1, PITPNM3, PRKCZ, R3HCC1L, RITA1, SLC35F2, SMIM8, SPART, SPATA2, SULT1E1, TANGO6, TMEM158, ZNF25

Column: 41537_2024_439_MOESM2_ESM.xlsx-Supplementary_Data_File_S8-Unnamed_724
Genes (31): AKAP8, APOC1, CAMP, CAP2, CELF2, DHRS11, FAM149A, FAM234B, FAXDC2, FGFR3, GNAZ, GPATCH11, GPC1, HOXA4, INIP, KDM4B, LIN7B, MAP6, NECTIN3, PLPPR5, PTTG2, PYM1, RTL8B, S100A9, SAMD14, SCARA3, SLC25A27, SLC60A1, ST7, SURF6, TBC1D30

Column: 41537_2024_439_MOESM2_ESM.xlsx-Supplementary_Data_File_S8-Unnamed_725
Genes (25): ARL14EP, ATAT1, BHLHE41, BORCS7, CDK5R1, CHGA, CNKSR2, FAM241B, GNG12, GSK3B, HR, IRAK1, KNDC1, KRTAP5-9, MAPK7, ME1, MSRB1, MTERF3, NPPA, PHLDA3, RELL2, RHPN1, SLC4A3, TAMALIN, TCAF1

Column: 41537_2024_439_MOESM2_ESM.xlsx-Supplementary_Data_File_S8-Unnamed_726
Genes (24): ATCAY, CDCA3, CDO1, CNTROB, CYP26A1, DLGAP1, HRH3, HSP90AB1, HYCC2, ICE1, KCNJ9, KITLG, PCP2, PPP1R3E, PPP2R2B, RBX1, RXRB, SGCB, SLC12A5, SPRY4, SYTL5, TMEM94, TUBB3, ZKSCAN8

Column: 41537_2024_439_MOESM2_ESM.xlsx-Supplementary_Data_File_S8-Unnamed_727
Genes (32): CCDC190, CFAP20, CMSS1, COL16A1, COLGALT2, CRMP1, CTNNA3, CUL3, CXCR5, DOCK1, DVL3, ESPL1, H2AC8, INS, IRAG1, LNPK, LYSET, MINDY1, MSRB1, MTARC1, NRSN1, PADI2, PANK1, PRKCE, PRXL2B, PYM1, SELENOS, SOX8, SQSTM1, TIMP3, TMOD2, TSPAN6

Column: 41537_2024_439_MOESM2_ESM.xlsx-Supplementary_Data_File_S8-Unnamed_728
Genes (28): CASZ1, CCDC174, CDH24, CELF5, CFAP20, CHADL, CORO1A, DZIP1, EMX2, FBXL15, GNB5, LALBA, MAGEE1, NCBP3, NECTIN3, OSBP2, PIK3R3, PLG, PPP1R1A, RSPH14, SCN4B, SGCB, SLC39A10, SPNS2, TIMM29, TRAF6, WDR6, ZBTB47

Column: 41537_2024_439_MOESM2_ESM.xlsx-Supplementary_Data_File_S8-Unnamed_729
Genes (26): ACBD7, ADORA1, AHDC1, AP3M2, BEND5, CIT, COLGALT2, CRYGD, CYP27A1, DBF4, FADD, FAM131C, GNB5, KMT2C, MATCAP1, OAS2, PANX2, PET100, PFKFB4, PTHLH, RNF157, RNF183, SYT5, TAF4B, TMEM158, VPS50

Column: 41537_2024_439_MOESM2_ESM.xlsx-Supplementary_Data_File_S8-Unnamed_730
Genes (26): APP, ARL14EP, ASIC2, ATOSB, CDH5, CENPF, CIPC, COQ8A, DLG5, DPM2, GNG12, GNL1, HOPX, ITGAX, KCTD2, NDUFAF8, NHERF2, PAK1, PEG3, PIK3CD, PSD, SLC2A3, SMOX, SRPRA, TUBA3E, ZKSCAN8

Column: 41537_2024_439_MOESM2_ESM.xlsx-Supplementary_Data_File_S8-Unnamed_731
Genes (28): ACTN2, ANGPTL4, CELSR2, COL9A2, CYTH2, DEPDC1, EMID1, EPHB2, FDX2, FFAR2, GTF2A2, KHDC4, KPNB1, LGI1, MARF1, MOSMO, NRDC, NT5DC3, NYAP1, PTPRZ1, RAMACL, RESP18, SAYSD1, SELENOK, SOX6, VPS36, ZNF883, ZSWIM9

Column: 41537_2024_439_MOESM2_ESM.xlsx-Supplementary_Data_File_S8-Unnamed_732
Genes (29): BHLHE41, BLOC1S4, BUD23, CDS1, CLU, DENND6A, EHMT2, GRIN2C, HES6, LDHAL6B, LLGL1, MGAT3, MMP17, MRPL34, NLGN3, NYAP1, PCDH7, PDE5A, PPM1J, PYM1, RBP4, RHBDL1, SH3GL2, SHROOM3, SMARCA1, SRA1, TIGAR, VSIR, WDR62

Column: 41537_2024_439_MOESM2_ESM.xlsx-Supplementary_Data_File_S8-Unnamed_733
Genes (25): ABTB2, ATP5MGL, BUD31, CD276, CHGB, CMC4, CYLD, DCLRE1B, EFNA5, EWSR1, F2, GRIA2, LRFN4, METTL21C, NHERF2, NPR3, PCLAF, SDK1, SMARCA4, SNAP91, STS, TMEM255A, TUBG1, WFDC2, ZDHHC22

Column: 41537_2024_439_MOESM2_ESM.xlsx-Supplementary_Data_File_S8-Unnamed_734
Genes (29): ADGRA2, CBS, CCDC177, CHD5, CSPG5, CYP27A1, FAM53A, GPR62, HNRNPLL, KCNAB1, MCF2, NR2F1, OLFML3, PAQR3, PCDH7, PDIA3, PEG3, PHLDA3, PLAC9, PLS3, PLXNA1, PTPRD, SHISA2, SLC6A7, SPARCL1, SRC, SYBU, TMEM254, TPM3

Column: 41537_2024_439_MOESM2_ESM.xlsx-Supplementary_Data_File_S8-Unnamed_735
Genes (32): ABCB7, ABHD16A, ADCY6, ATP2B1, BCAT1, BICRAL, BRINP1, CABLES1, COL5A3, ERRFI1, FABP3, GABRR1, GNL1, JADE1, LAMC1, MICAL1, MRNIP, MYDGF, NHSL1, NRSN1, NUDT1, PHACTR3, PPP1R3F, PVALB, RARRES2, RNF40, RTKN, TENM2, TIGD1, TSPOAP1, VIM, YAE1

Column: 41537_2024_439_MOESM2_ESM.xlsx-Supplementary_Data_File_S8-Unnamed_736
Genes (27): ABCA3, C1orf115, C2orf80, CILK1, DUSP14, DYNC1LI1, ELN, GALNT9, GAREM2, H3C13, IL16, KNDC1, LNP1, LSAMP, NEXMIF, NID2, PLCB1, PLEKHA6, PNMA8A, RAB40B, RAI2, RBFOX2, RXRB, SARM1, SH3BP4, TCAF1, TJP1

Column: 41537_2024_439_MOESM2_ESM.xlsx-Supplementary_Data_File_S8-Unnamed_737
Genes (26): ADGRA1, ATP5MF, BEX5, C1QTNF4, CBLN2, CCNF, COL6A2, DHCR24, FGF11, ITLN1, KIFBP, LAMB2, MAPK4, MATCAP1, MRPL57, MYO6, NPY1R, NSG1, PPP3CA, QPCT, RPP21, SMARCE1, SPTBN2, ZGRF1, ZNF629, ZSCAN9

Column: 41537_2024_439_MOESM2_ESM.xlsx-Supplementary_Data_File_S8-Unnamed_738
Genes (23): ACTL8, ANGPTL2, AP2A2, ASIC1, BECN1, BGN, CALD1, CCDC186, CCDC3, CDKL3, CHD3, CIPC, HIKESHI, LGI4, MAPK10, PPARA, REX1BD, RFLNB, SASH1, SMARCA1, TIGAR, TNF, TNFSF12

Column: 41537_2024_439_MOESM2_ESM.xlsx-Supplementary_Data_File_S8-Unnamed_739
Genes (32): ABLIM2, ABRAXAS2, ACTL6B, AMN, ARL17A, ATP6V1B2, CCNDBP1, CMTM5, COL4A6, CTIF, DACT3, DEPDC1B, DNAJC6, EMC1, FBN3, H2BC12, HSPA12A, JRK, KCNJ8, LSAMP, MMD2, NR1I2, NT5DC3, NYNRIN, OR2W1, OTUB2, PRTN3, RXRA, TMEM240, TUBB3, WAPL, ZBTB21

Column: 41537_2024_439_MOESM2_ESM.xlsx-Supplementary_Data_File_S8-Unnamed_740
Genes (26): CCNDBP1, CEMIP, CHRNA9, CRAMP1, EFEMP1, ENPP5, FBXL15, MAP2K4, MMP2, MYH14, NCOR2, PLPP5, POU3F3, PTP4A3, PUM3, RELA, RGL2, ROM1, RPUSD2, SESN3, SNCB, SNX7, SRGAP2C, TOMM70, VASH2, VAV2

Column: 41537_2024_439_MOESM2_ESM.xlsx-Supplementary_Data_File_S8-Unnamed_741
Genes (24): ADCY1, AMER2, ATP6V1C1, CCL3, CMSS1, CTNND2, FAM219B, FAM229B, FAM78B, FBXL7, GRM3, IGFBP5, KCNMB4, MED6, MMP17, NAT2, NCOR1, NOL3, RXRB, SLA, SLC25A15, TTC28, WWC1, ZBTB14

Column: 41537_2024_439_MOESM2_ESM.xlsx-Supplementary_Data_File_S8-Unnamed_742
Genes (25): ALDH1B1, ASB1, C11orf52, CNTD1, CYP2C18, DUT, FSD1, GJB1, GSTT1, HYPK, KIAA0408, LMAN1L, MAP6, NCKIPSD, NSF, PATE4, PYGM, RAMP2, RGS11, TMEM145, TPM2, TVP23C-CDRT4, USF2, VASH1, ZXDB

Column: 41537_2024_439_MOESM2_ESM.xlsx-Supplementary_Data_File_S8-Unnamed_743
Genes (31): AP1G2, ATP5MGL, BMPR1A, BORCS6, CALD1, CARD19, CASKIN2, CDK18, CIPC, DAP3, DENND6B, EPB41L4A, GLS, GRIP1, HILPDA, HSPA1B, INTS14, KIFBP, LLGL1, NINL, OPCML, RAB3A, RND1, SERPINB5, SLC24A3, SOWAHC, SOX9, TCAF1, THEM6, TLE3, WASF1
